Paper: PMC4065045
Source: Rummagene, which extracts columns of genes from supplementary tables. Genes are given as human symbols even where the study used another organism, and not in the table's order.

Column: pone.0100613.s020.xlsx-TableS15-Gene
Caption: Full node lists and corresponding network characteristics for the subnetwork of LPS-responsive genes in retinal vascular endothelial cells. (XLSX)  Click here for additional data file
Genes (183): A2M, ADH5, AKT1, AR, ARNT, ATF2, ATF3, ATF4, BAG2, BAG6, BAZ1A, BCL3, BCL6, BIRC3, BPTF, BRD2, BTRC, CASP3, CBR3, CCL2, CCL20, CCL5, CCL8, CD83, CEBPB, CEBPD, CEBPE, CFLAR, CHD4, CHUK, COPS5, CREBBP, CSF2, CSF2RB, CSNK2A1, CTBP1, CTNNB1, CXCL1, CXCL2, CXCL3, CXCL6, CXCL8, CXCR2, CYLD, EFNA1, EIF4G1, ELAVL1, EP300, ETS1, FBXW11, FBXW8, FOS, FOSL2, FOXF2, FRY, FYN, GABBR1, GATA2, GCH1, GSK3B, GTF2B, HCFC1, HDAC1, HDAC3, HDAC4, HDAC5, HDAC7, HDAC9, HEY1, HEY2, HIVEP1, HIVEP2, HNRNPD, ICAM1, ID1, ID2, ID3, IER3, IFIH1, IFIT5, IFNAR2, IFNGR1, IL15, IL1B, IL33R, IL6, IRF1, IRF2, IRF5, ITPRID2, JUN, JUNB, JUND, KAT2B, KAT5, KEAP1, KHSRP, KLF7, KLF9, KMT2A, LRIF1, LYL1, LYN, MAFF, MAP3K8, MAPK1, MAPK14, MDM2, MEF2C, MMP12, MSX1, MYD88, MYOD1, NAB1, NCOR1, NFKB1, NFKB2, NFKBIA, NFKBIE, NKX3-1, NPRL3, NR3C2, NUP62, PFKFB3, PIK3C2B, PLSCR1, PMAIP1, POMGNT1, POU1F1, POU2AF1, PTPN6, RCAN1, RELB, RIPK2, RND1, RPS27A, RUVBL2, RXRA, SDC4, SH3BP4, SIN3A, SIRT1, SLC11A2, SLC12A2, SMAD2, SMAD3, SMAD4, SMAD6, SMAD7, SMARCA4, SOCS1, SOD2, SP1, SPI1, SPRY2, SPTBN1, SQSTM1, SRRM2, STAT1, STAT3, SUMO1, SUMO2, TAL1, TANK, TBP, TLE1, TNFAIP3, TNFRSF9, TNIP1, TP53, TPR, TRAF1, TRAF3, TRAF6, YWHAE, YWHAG, YWHAZ, ZBTB16, ZBTB18, ZFP36, ZFPM2, ZMYND8, ZNF148

Column: pone.0100613.s022.xlsx-TableS17-Gene
Caption: Full node lists and corresponding network characteristics for the subnetwork of LPS-responsive genes in cord blood monocytes. (XLSX)  Click here for additional data file
Genes (461): ABCA1, ABL2, ABTB2, ACAT2, ACBD6, ACP3, ACP5, ACSL4, ADAP2, ADORA3, AGO1, AGO3, AHNAK, AKT1, ALOX5, ANAPC16, ANTXR2, ANXA7, AP2S1, APBB1IP, APLP1, AREG, ARHGAP30, ARHGAP9, ARHGDIB, ARIH2, ARRB1, ASGR1, ATF2, ATG16L2, ATM, ATP2B4, ATP5IF1, ATRN, BACH1, BATF, BATF3, BAZ1B, BCL2A1, BCL2L1, BCL2L11, BCL6, BID, BRCC3, C9orf78, CALM1, CALM2, CALM3, CAMK1D, CAMKK2, CARD9, CASP2, CASP3, CASP4, CASP5, CASP7, CASP8, CBL, CCL18, CCL2, CCL5, CCL7, CD101, CD40, CDC25A, CDC25B, CDC42EP3, CDH1, CDIPT, CDK10, CDK5, CDKN1C, CEBPA, CELF2, CEP192, CFLAR, CLTB, COPB1, COPS5, COPS6, CORO1A, CREM, CSF1R, CSNK2A1, CSNK2B, CST6, CTBP2, CTNND1, CXCR4, DDIT3, DDX46, DDX60, DHX58, DLG4, DNAJC3, DNAJC4, DNER, DNMT1, DOCK2, DOCK8, DOK1, DOK2, DPY30, DUSP1, DUSP4, DUSP6, DUSP7, ECH1, EEF1A1, EGFR, EIF1B, EIF4B, EML4, ENDOG, EPB41, EPB42, ERP29, ESYT1, ESYT2, ETS2, EXOSC4, EZH2, FEZ1, FHL3, FHOD1, FLNA, FLNB, FNTB, FOXO1, FOXP1, FRAT2, FUCA1, GAB2, GADD45A, GADD45B, GBP2, GCH1, GK, GLB1, GMPPB, GPX7, GRB2, GSK3B, GSTK1, GTF2I, H2AX, HDAC1, HEATR3, HES1, HIVEP1, HMGB1, HMGB2, HNRNPC, HP1BP3, HSPA13, HSPA4, HSPB1, HSPE1, HTRA1, IFIH1, IFNAR1, IFNGR1, IGF1R, IKBKB, IKBKG, IL13RA1, IL18R1, IL1B, IL2RG, IL4R, IL6, IL7, IL7R, INPP5D, INPPL1, INSR, IRAG2, IRAK1, IRAK2, IRF3, ISG15, ISG20, ITGAM, ITGB2, ITSN1, KARS1, KCNE3, KCNQ1, KRAS, LAMTOR1, LAT2, LCP2, LDB1, LIMD1, LIMK1, LIMK2, LMNA, LRP1, LRP12, LRRK2, LSM10, LSM4, LSS, LYN, MACROH2A1, MAN1A2, MAP1LC3A, MAP2K3, MAP2K4, MAP2K6, MAP3K14, MAP3K2, MAP3K3, MAP3K4, MAP3K5, MAP4K4, MAPK1, MAPK11, MAPK12, MAPK14, MAPK3, MAPKAP1, MAPKAPK3, MARCKS, MAVS, MBP, MEF2C, MEF2D, MERTK, MGMT, MIA2, MKNK2, MME, MMP14, MRE11, MT1F, MT1G, MT2A, MTCP1, MXD1, MYCN, MYG1, N4BP1, NAV1, NBR1, NCKIPSD, NCOA3, NEDD4L, NEDD9, NFKB1, NFKBIA, NLRP1, NLRP12, NME3, NOD2, NOP56, NOXA1, NR3C1, NR4A1, NT5DC2, NUMA1, NUP214, OAS2, OPTN, PAK1, PCNA, PDE4DIP, PDGFA, PDHB, PDK3, PEDS1-UBE2V1, PELI1, PELI2, PFN2, PHF11, PHF19, PHYHIP, PI4K2B, PIM1, PKN1, PLCB2, PLCG1, PLD1, PLEKHF2, PLG, PLOD1, PMAIP1, PML, POLD1, POLR1D, POU5F1, PPARA, PPIP5K2, PPM1A, PPP1CA, PPP1R15B, PPP3CC, PQBP1, PREP, PRKCH, PSMA6, PTGS2, PTP4A2, PTPN2, PTPRO, PYCARD, RAD23A, RAF1, RAP1GAP2, RAP1GDS1, RAP2A, RAP2B, RASAL3, RASSF1, RASSF2, RB1, RBBP4, RBBP6, RBM17, RBPJ, RCC2, RELA, REPS2, RHOU, RIGI, RIN2, RIPOR2, RLIM, RMP64, RNF10, RPA1, RPL13, RPLP1, RPS6KA1, RRAS, RSRC1, RTN1, RUNX1, RXRA, SAR1A, SCAMP2, SEC11A, SEL1L3, SERPINA1, SERPINB2, SERPINE1, SET, SGK1, SGSM2, SH2D3A, SH3KBP1, SHBG, SIMC1, SIVA1, SKIC8, SLC12A2, SLC12A6, SLC16A5, SMAD1, SMAD2, SMAD3, SMAD4, SMAD7, SMARCA2, SMN1, SMS, SMYD2, SNAPIN, SNCA, SNN, SNW1, SNX24, SOCS1, SORD, SOS1, SP1, SPATS2L, SRRM1, SRSF5, STAT1, STAT4, STAT6, STING1, STK25, STK26, STK39, STS, STX11, STX12, STX8, SUMO1, SUMO2, SUN2, TAB1, TAF1B, TAF6L, TAF9, TANC2, TARS3, TBK1, TCF20, TCF3, TFCP2, TFEB, TFRC, TGFA, TGFBR2, THAP11, TIPARP, TK1, TKT, TLE5, TLR5, TMT1A, TNFAIP3, TNFRSF21, TNIP1, TNIP3, TNRC6B, TOLLIP, TRAF3IP2, TRAF6, TRDMT1, TRIOBP, TSC22D1, TSC22D3, TTC3, TXN, TYK2, UBE2I, UBE2L6, UBE2V1, UBE4B, UBQLN4, UBR5, UNC93B1, USP18, USP43, UTRN, VAMP8, VAV1, VAV3, VCL, WARS1, WAS, WDR91, WIPF1, WNK4, WTAP, XRN2, YWHAE, YWHAQ, YWHAZ, YY1, ZAP70, ZBED5, ZBTB16, ZBTB3, ZDHHC3, ZNF217, ZNF24

Column: pone.0100613.s023.xlsx-TableS18-Gene
Caption: core TLR4 signalling molecules or candidate modulators identified in the original filtered analysis (Tables S11–**S18**)  Full node lists and corresponding network characteristics for the subnetwork of LPS-responsive genes in cord blood neutrophils. (XLSX)  Click here for additional data file
Genes (335): ACAT2, ADAM15, ADAM17, ADAP1, ADSS2, AGO1, AKAP8, AKT2, ALK, ANP32B, APBB1IP, APC, APP, AR, ARAF, ARHGDIB, ARHGEF6, ARL3, ARRB1, ARRB2, ATG5, ATG7, ATP5F1C, ATP5IF1, BAG4, BCL6, BCORL1, BCR, BIRC3, BLNK, BMAL1, BRCC3, BRD3, BRI3BP, BTG3, BTK, CACYBP, CALM1, CALM3, CAPN2, CARD16, CARD8, CASP1, CASP2, CASP4, CASP8, CAV1, CBFB, CBX5, CCDC97, CCL18, CCL20, CCL3, CCL4, CD44, CD48, CDIPT, CDK13, CDK2, CEBPB, CEBPD, CELF2, CFLAR, CIITA, CLPP, CMTM3, CNOT10, CNOT6L, COPS6, COX5B, CREB5, CRP, CSNK2B, CTBP2, CTCF, CTSD, DCC, DGKZ, DLG4, DNAJA2, DOK2, DPF2, DSTYK, DUSP16, DUSP5, EGFR, EIF4E2, EIF4ENIF1, ENAH, EP300, EPHA4, EPOR, EPS15, EREG, ESR1, ETF1, ETS2, EZH1, EZH2, FBXL3, FES, FHL1, FHL2, FHL3, FLI1, FN1, FOS, GAB1, GATA1, GATAD2B, GLB1, GLUL, GNPAT, GORASP2, GSK3B, GSN, GTF2E2, GTF2I, GXYLT1, HDAC1, HDAC4, HERC1, HIC1, HIGD1A, HIPK1, HIVEP1, HLA-B, HNF4A, HNRNPM, HSF1, ICAM1, ID2, IL10RA, IL1A, IL1B, IL6, IL7R, INPP4A, INPP5D, INSIG1, IRAK2, IRAK3, ITGB2, JDP2, JUN, KCTD12, KLF13, KLHL12, LBR, LCK, LCP2, LDB1, LIN7A, LMO4, MAP2K4, MAP3K1, MAP3K3, MAP3K4, MAPK1, MAPK14, MAPK3, MAPKAPK3, MBD4, MBP, MED14, MED25, MEF2C, MERTK, MIA2, MKLN1, MLH1, MME, MTF1, MTIF3, MTPN, MYC, MYCBP, MYO18A, MYO5A, NBN, NCK1, NCOA1, NEDD9, NFKB1, NFKBIA, NFKBIE, NFKBIZ, NHERF1, NLRP1, NLRP3, NOVA1, NOXA1, NQO2, NR3C1, NSFL1C, NUDT21, NUP153, NUP214, OLIG1, PACSIN3, PCMT1, PCNA, PDE4DIP, PDLIM2, PELI2, PHKA2, PIK3CA, PIN1, PLCB2, PLCG2, PLD1, PLEK, PPM1A, PPP1CA, PRAM1, PRKAA1, PRKCB, PRKCE, PROC, PSEN1, PSMA6, PSMD4, PTAFR, PTGS2, PXN, PYCARD, RAB21, RAF1, RASA1, RASSF1, RCOR1, RHOU, RIN2, RIPK2, RIPK3, RNF114, RNF38, RNF4, RNF7, ROCK2, RPS6KA2, RPS6KA3, RPS6KA5, RRM2B, RTF2, RUNX2, RXRA, RYK, SAP130, SEC11A, SEC23A, SENP6, SERPINB9, SETD2, SFPQ, SH2D3A, SHC1, SLC40A1, SMAD1, SMAD3, SMAD7, SMARCA2, SMARCD2, SNCG, SNX1, SNX6, SOCS3, SOD2, SP1, SPRY2, SREBF1, SREBF2, SSR1, STAT1, STAT3, STAT4, SUMO2, TADA2B, TAF4, TANK, TAX1BP3, TBK1, TFRC, TGFBI, TICAM1, TICAM2, TKT, TMED7, TNFAIP3, TNFRSF1A, TNFRSF25, TNIK, TNIP1, TNIP2, TNK2, TOB1, TP53, TP53INP1, TPM1, TRAF1, TRAF3, TRAF6, TRIM27, TRIP10, TSC22D3, TSN, TUBB6, TWF2, TXNDC17, TYK2, UBE2E1, UBE2I, UBE2K, UBE2V1, UBR2, UBTF, USP33, USP39, VAV1, VDR, VPS35, VTA1, WASF2, WIPF1, XBP1, XPC, YBX3, YWHAG, YY1, ZEB2, ZMYND11, ZNF148, ZNF398, ZNF467, ZNF652

Column: pone.0100613.s021.xlsx-Sheet1-Gene
Caption: Full node lists and corresponding network characteristics for the subnetwork of LPS-responsive genes in choroidal endothelial cells. (XLSX)  Click here for additional data file
Genes (254): ALCAM, APOBEC3G, ARHGDIA, ARHGEF2, ATF3, ATF6, ATG101, ATP2A2, AZI2, BAZ1A, BCL3, BCL6, BHLHE40, BID, BIRC2, BIRC3, BRCA1, BTK, CALM1, CALM3, CANX, CAV1, CBR3, CCL20, CCNG2, CDK4, CDK6, CEBPD, CFLAR, CHUK, CLTC, CNTRL, CREBBP, CRKL, CSF1, CSF2, CSF2RB, CSNK2B, CTNNB1, CXCL8, DAPK1, DGKD, DNAJA1, DNAJB6, DNAJB9, DUSP4, DUSP8, EGFR, EHD1, EHMT2, EIF2AK3, EP300, EPHA2, EPOR, ERN1, ESR1, ETS1, EZR, FAS, FOS, FOSL2, FOXO3, FRY, GABBR1, GATA2, GBP2, GCH1, GEM, GNA13, GRB2, H2AX, H3-4, HAX1, HDAC1, HES1, HIF1A, HIPK2, HIPK3, HIVEP1, HIVEP2, HSPA13, HSPA5, HSPA6, HSPA8, ICAM1, ID1, ID2, IER3, IFIH1, IFNAR2, IFNGR1, IFNGR2, IKBKE, IL15, IL15RA, IL18R1, IL3RA, IL7R, INSIG1, IRAK1, IRF1, IRF2, IRS2, JAK1, JAK2, JUNB, JUND, KCNN2, KLF7, KLF9, KMT2A, LMO4, LTB, MAF, MAFF, MAP2K6, MAP3K11, MAP3K7, MAP3K8, MAPK1, MAPK6, MAPK8, MBD4, MCL1, MED13, MEF2C, MSX1, MYC, MYL6, MYO10, NAP1L1, NBN, NFATC1, NFATC3, NFE2L2, NFKB1, NFKB2, NFKBIA, NFKBIE, NKX3-1, NNMT, NR1H2, NR2F6, NR3C2, NUPR1, OPTN, PDGFRB, PELI1, PGR, PIAS4, PIK3C2B, PIM1, PLK3, POLR3D, PPARG, PPP1R3C, PPP2R1B, PRKCD, PRKCE, PRKDC, PRMT1, PSEN1, PTGS2, PTPN1, PTPN11, RACK1, RALBP1, RANGAP1, RASAL2, RASSF1, RBM7, RBMX, RC3H2, RCAN1, RELB, RGS3, RHOA, RHOB, RHOG, RIGI, RIPK2, RNF11, RNF19A, RNF8, RPS27A, RREB1, RTN3, RUNX1T1, RXRA, S1PR1, SAT1, SAV1, SELE, SGTA, SH3BP4, SHB, SHC1, SIRT1, SKP2, SLC6A4, SLCO2A1, SMAD1, SMAD6, SMAD7, SMARCA4, SNN, SOCS1, SOCS2, SOD2, SQSTM1, SRC, SRPK1, STAT1, STAT3, STAT5A, STAT5B, STK4, SUMO1, TANK, TFRC, TGFBR1, TGIF2, TLE1, TNF, TNFAIP3, TNFRSF10B, TNFRSF1A, TNFRSF9, TNFSF13, TNIP1, TP53, TP53BP2, TRAF1, TRAF2, TRAF3, TRAF6, TRIM21, UBE2I, UBQLN1, UGCG, USP7, VAPA, VCAM1, VDR, WDR44, XBP1, YWHAB, YWHAE, YWHAG, YWHAZ, ZBTB14, ZFP36, ZFPM2, ZMYND8

Column: pone.0100613.s019.xlsx-Sheet1-Gene
Caption: Full node lists and corresponding network characteristics for the subnetwork of LPS-responsive genes in Vδ2 γδ T cells. (XLSX)  Click here for additional data file
Genes (359): ABL1, ACVR1B, ADAM19, ADAM22, ADAM23, ADCK2, AJAP1, AKT1, ALDH3A1, ALDH5A1, ALPI, AMBP, ANK1, ANKRD2, ANPEP, AP2M1, APBA2, APC, APC2, APOA1, AR, AREG, ARG1, ARHGEF12, ARHGEF16, ARRB2, ASCL1, ATXN1, AXL, BANK1, BARX2, BCAR1, BCL6, CA12, CABP1, CACNA1C, CACNA1H, CALD1, CALM3, CAT, CAV1, CBL, CCNO, CD22, CDC14B, CDH1, CDH6, CDK2, CDKN1A, CEBPB, CEBPE, CELF3, CFTR, CHUK, CLOCK, CLU, CNTN1, CNTN2, COL1A2, COL4A3, COL6A2, COX5B, CREBBP, CRHR1, CRK, CRMP1, CSF1R, CSH2, CSK, CTBP2, CTF1, CTNNA1, CTNNB1, CTNND1, CTNND2, CUBN, CYP11A1, CYP27A1, CYP39A1, DAXX, DCAF1, DCHS1, DCLK1, DKKL1, DNAJA1, DNAJA3, DSC2, DUSP3, DYRK1A, EDNRA, EEF1A1, EFNB1, EFNB2, EGF, EGFR, EIF4A1, EP300, EPB41L1, EPHA2, EPHB3, EPHB4, EPOR, ERBB2, ERC2, ESF1, ESR1, ETV5, FHL2, FOS, FOSB, FRMD4B, GAK, GAS6, GHR, GLP1R, GNA11, GNAI1, GPR37, GRB2, GRIA1, GRIN2B, GRM2, GSK3B, H2AC4, H2AC8, H2AX, H3C1, H4C1, H4C11, H4C12, H4C13, H4C14, H4C15, H4C16, H4C2, H4C3, H4C4, H4C5, H4C6, H4C8, H4C9, HCFC1, HDAC1, HDAC2, HDAC4, HDAC5, HDAC6, HDAC7, HDAC8, HES2, HGF, HLA-DRB1, HLA-DRB5, HLF, HMGB1, HNF1A, HNF1B, HNF4A, HNRNPD, HNRNPH1, HOMER3, HOXA10, HOXB3, HOXD3, HSP90B1, HSPA8, HSPB1, IFNGR2, IGF1R, IKBKG, IL1B, INPPL1, IRF5, ITGB4, ITSN1, JUN, JUP, KANK2, KAT2B, KAT5, KAT7, KCNMA1, KIF1A, KLF5, KPNB1, KRT5, L1CAM, LALBA, LDHA, LEP, LGALS3, LRP1, LRP1B, LYN, MAG, MAGEA3, MAP1A, MAP3K7, MAPK8, MCF2L2, MDM2, MEIS1, MERTK, MET, MMP14, MPIG6B, MS4A3, MSR1, MST1R, MSX1, MUC1, MUC16, MYEF2, MYOF, MYOG, MYT1L, NCKAP1, NCOA1, NCOA6, NCOR2, NEB, NEDD4, NFASC, NGFR, NHP2, NKX2-2, NOL3, NR3C1, NR4A1, NRCAM, NRG1, OCRL, PAEP, PAH, PBX1, PCBD1, PCBD2, PDE4DIP, PFKFB2, PHF8, PIK3R3, PKP2, PLXNB1, PLXNB3, PML, PNPLA2, POLA2, POU2F3, PPARG, PPFIBP1, PRDX4, PRKCD, PRLR, PRX, PTAFR, PTK2, PTK2B, PTPN11, PTPN12, PTPN14, PTPRC, PTPRG, PTPRZ1, PVR, PXN, RACK1, RANBP3, RANBP9, RARB, RASA1, RBBP4, RBL1, RCC1, RELA, RGS5, RHPN2, RIPK4, RNASE2, RTN1, RUNX1T1, RXRA, SALL1, SDC1, SFN, SHC1, SIN3A, SIRT1, SIX2, SIX6, SKIL, SMAD3, SMARCA4, SMYD3, SNCAIP, SOCS1, SOS1, SOX4, SP1, SPN, SPSB1, SPTBN2, SRC, SRF, STAMBPL1, STARD13, STAT3, SUMO1, SUMO2, SYN2, SYN3, TAF6L, TBL1X, TBX1, TCP11, TEK, TERF1, TGFA, TIE1, TIMM17A, TLE5, TLR2, TNFRSF10D, TNIK, TNIP2, TNK2, TNS3, TP53, TPM1, TRIM2, TRIM28, TRIO, TRPC1, TSPAN2, TUBA1A, UBE2I, UBE2N, UBQLN4, UCHL5, ULK4, VASP, VCP, VHL, VIM, WWC2, XPNPEP1, YBX1, YES1, YTHDC1, YWHAB, YWHAE, YWHAG, YWHAQ, YWHAZ, ZAP70, ZC3H7B, ZFPM2, ZFYVE9, ZNF423, ZNF639

Column: pone.0100613.s018.xlsx-TableS13-Gene
Caption: Full node lists and corresponding network characteristics for the subnetwork of LPS-responsive genes in Vδ1 γδ T cells. (XLSX)  Click here for additional data file
Genes (370): ABL1, ACAN, ACSM5, ACTG1, ACVR1B, ADAM15, ADAM22, AFDN, AHSG, AKAP6, AKT1, ALK, ALOX5, ANAPC13, APC2, ARPC2, ATXN7, AXL, BAHCC1, BCL11A, BCOR, BRME1, C1QB, C1QBP, CACNG2, CALM1, CASP8, CAV1, CAV2, CBL, CCDC181, CCN2, CCNB1, CCR10, CD4, CDC42, CDH1, CDH10, CDH11, CDH2, CDH6, CDKL5, CDKN2A, CHUK, CLDN5, CLTA, COL14A1, COL6A1, COL7A1, COMMD1, COMT, CORO1B, CRB1, CREBBP, CRK, CRP, CSF1R, CSH2, CSNK2A1, CTNNB1, CTNND1, CTNND2, CTTN, CXCL12, CYP2C9, DAB2, DCHS1, DCN, DCT, DDC, DISC1, DLG4, DLGAP1, DPPA4, DSC2, DUSP3, DUSP7, DYRK1A, EFHD1, EFNB2, EGFR, EIF4A1, ELANE, ELAVL1, ELN, ELSPBP1, EP300, EPHA2, ERBB2, ERBIN, ERC2, ESR1, ETV1, EYA4, F10, F2RL2, FASLG, FBLN1, FBLN2, FBXL2, FCAR, FDPS, FGD1, FGFR1, FN1, FOSL1, FSCN1, FYN, GABRA3, GABRB3, GAP43, GAPDH, GATA1, GATA2, GEMIN7, GHR, GIPC1, GJA1, GJB3, GLI2, GNA12, GP1BA, GP1BB, GPRASP1, GRB2, GRIA3, GRIK5, GRM5, GSK3B, GSTM3, H2AX, H3C1, H4C1, H4C14, H4C15, H4C16, H4C9, HABP4, HAND2, HDAC1, HGF, HNF1B, HOXA10, HOXB6, IFI27, IFNA2, IFNAR1, IFNW1, IGF1R, IKBKB, INCENP, IQGAP1, IRAK3, IRF2BP1, IRS1, ITGAM, ITGB3, ITGB5, ITK, ITSN1, JAK2, JUP, KCNH2, KCNMA1, KIAA1549L, KLF4, KPNA2, KRT34, LAMA5, LAMC2, LCK, LDB3, LGALS3, LGALS3BP, LGALS9, LPA, MAG, MAGEC2, MAPK12, MAPK8IP3, MARK1, MBD2, MCF2L2, MDK, MDM2, MEIS2, MET, MFAP5, MOCS1, MS4A1, MTMR11, MTOR, MYEF2, MYO10, MYO1B, MYO6, MYO7A, MYT1, NCK1, NCOR1, NDRG2, NECTIN1, NEDD9, NGFR, NKX2-5, NOL3, NR0B1, NR1H2, NR1H4, NR2F1, NRXN1, NRXN3, NTRK3, OCRL, OXT, PADI4, PAK1, PAK2, PATJ, PAX8, PBX1, PCK1, PCNT, PDE4A, PDGFA, PDGFRA, PDGFRB, PEX5, PF4, PICK1, PIK3R1, PIN1, PITX2, PKP2, PKP4, PLCG1, PLCG2, PLEKHM1, PLG, PLXNB1, PPARGC1A, PPP1CA, PRELP, PRKCA, PRKCE, PRKCZ, PRKD1, PRKG1, PRLR, PRMT1, PSEN1, PTK2, PTK2B, PTPN1, PTPN6, PTPRJ, PVR, PXN, PYGL, PYGM, RAB27B, RACK1, RAG1, RAI1, RARA, RARB, RASA1, RASAL2, RBL1, RBP4, RELA, RET, RGS2, RGS20, RIBC2, RIGI, RIMS1, RIPK3, RIPK4, RPL14, RPS3A, RPS6KA5, RXRA, RXRG, SAMD4B, SASH1, SATB2, SCN4A, SDC2, SEMA7A, SERPINA4, SERPINE1, SERPING1, SET, SFN, SH3BP4, SHC1, SIRPA, SIRT1, SIX1, SKIL, SKP2, SLC2A1, SLC4A1, SLC6A2, SLC7A9, SMAD1, SMAD2, SMAD4, SMAD7, SMAD9, SMARCA4, SMURF1, SNAI2, SNAP25, SNCA, SNCB, SNN, SNX1, SOCS1, SOCS2, SORBS2, SOX4, SPATA2, SQSTM1, SRC, STAT5A, SUMO2, SYN3, TAB1, TAB2, TACC2, TACC3, TADA3, TAL1, TCAP, TCF3, TCF4, TCP11, TEK, TGFA, TGM2, TIMM50, TIMP3, TJP1, TK1, TLE1, TLN1, TM7SF2, TNFRSF10D, TNK2, TNS3, TPM1, TRAF4, TRIM28, TSPAN7, UCP3, USH1C, VAV2, VCL, VEGFA, VHL, WIZ, WRNIP1, YBX1, YES1, YWHAE, YWHAG, YWHAZ, ZBTB33
